Paper: PMC5079630
Source: Rummagene, which extracts columns of genes from supplementary tables. Genes are given as human symbols even where the study used another organism, and not in the table's order.

Column: pbio.2000117.s011.xlsx-Fig_5D-Unnamed_0
Caption: STAT1 and STAT2 recombinant N domains. Equilibrium dissociation constant (KD); (STAT2-mut) STAT2 LL81,82AA. See **S1 Data**  Underlying data and quantitative observations presented in figures.(XLSX)  Click here for additional data file
Genes (14): ARID1A CXCL10 CXCL9 EIF2AK2 GAPDH GBP1 ICAM1 IFIT1 IFIT3 IRF1 IRF9 ISG15 PSMB9 TNFSF10

Column: pbio.2000117.s011.xlsx-Fig_5E_AND_SFig_4A-Unnamed_0
Genes (15): ARID1A CCL4 CXCL1 CXCL10 EIF2AK2 GAPDH GBP1 IFIT1 IRF1 IRF9 MARCO PSMB9 SOCS3 STAT1 TAP1

Column: pbio.2000117.s011.xlsx-Fig_7A_B-Unnamed_1
Genes (13): BCL6 CXCL10 CXCL9 GAPDH GBP1 ICAM1 IDO1 IRF1 IRF9 MCL1 PIM1 PSMB9 SOCS3
